Gene lists read by software from the paper's tables and supplementary files (Rummagene). Names were converted to human gene symbols, whatever the organism studied; row order is not kept.

Genes (27): TP63, GABPA, STAT1, YY1, HDAC2, IRF4, BCL6, POLR2A, RELB, GATAD1, SMARCA4, SP1, MRTFB, RELA, ATF1, INSM2, ZNF121, SUZ12, MTA2, TFAP2A, PHF8, JUN, SUMO2, POLR2H, TBXT, RB1, ZNF382
Column: Cytojournal-22-3-s001.pdf-75-ued

Genes (28): SCRT2, ZNF121, NR4A1, ELF3, FOXA2, SMARCE1, CTCF, ZNF394, ZNF501, HDAC2, ESR1, RELB, ID3, GATA3, PAX5, MTA2, ZNF2, DDX21, POLR2A, KLF9, MED1, ATF1, ZEB2, ZBTB17, TFAP4, ZNF324, H2AZ1, EP300
Column: Cytojournal-22-3-s001.pdf-77-ued

Genes (33): ESR1, TET2, NR4A1, BCL6, TRIM28, SUPT5H, POLR2A, CTCF, STAG1, WT1, BRD4, TARDBP, RAD51, ZEB2, PKNOX1, SPI1, IKZF1, NR2F1, SMARCE1, JMJD1C, DPF2, HCFC1, ZFX, PBX2, SMARCA4, ZC3H8, SUZ12, ZNF692, CREB3, H2AZ1, ZXDB, ZNF101, TFAP2A
Column: Cytojournal-22-3-s001.pdf-79-ued

Genes (28): ZNF518A, TRIM22, TBP, ZNF600, HDAC2, FOXK2, NRF1, MLLT1, CDK9, SP3, TASOR, STAG1, ZXDB, POLR2A, DIDO1, ZNF143, TAL1, PKNOX1, ZFP69B, WT1, BRD4, SUPT5H, SMARCA4, ZFP2, CTCF, ZBTB40, NBN, ZBTB8A
Column: Cytojournal-22-3-s001.pdf-81-ued

Genes (19): ZNF143, TAL1, ZEB2, NKRF, ZBTB40, AFF1, CDK9, ESR1, STAG1, CTCF, IKZF1, EMSY, ZFX, RAD51, E2F1, ZNF580, BRD4, TRIM28, DPF2
Column: Cytojournal-22-3-s001.pdf-83-ued

Paper: PMC11829311
